Paper: PMC8607625
Source: Rummagene, which extracts columns of genes from supplementary tables. Genes are given as human symbols even where the study used another organism, and not in the table's order.

Column: 13045_2021_Article_1214.nxml--STAT_protein
Caption: other agents, through tyrosine phosphorylation-mediated activation, much of it mediated by Janus kinases (JAKs) [**1**]  Functions of mammalian STAT proteins in immunitySTAT1STAT2STAT3STAT4STAT5A/BSTAT6
Genes (5): STAT2 STAT1 STAT6 STAT3 STAT4
